Paper: PMC10050893
Source: Rummagene, which extracts columns of genes from supplementary tables. Genes are given as human symbols even where the study used another organism, and not in the table's order.

Column: Table_5.XLSX-Folha1-Unnamed_4
Caption: interactors (35% of the total network; Supplementary Table S4), JosL and four fly interactors (**Supplementary Table S5**)  Click here for additional data file
Genes (25): BBS10 CCT2 CCT3 CCT4 CCT5 CCT6A CCT6B CCT7 CNBD2 HSPD1 MKKS MPPE1 PNPLA6 PNPLA7 PRKAR1A PRKAR1B PRKAR2A PRKAR2B PRKG1 PRKG2 RANBP10 RANBP9 SPRYD3 TCP1 VKORC1L1

Column: Table_4.XLSX-Sheet1-Unnamed_1
Caption: The interaction regions between ataxin-3 and 150 selected interactors (35% of the total network; **Supplementary Table S4**)  Click here for additional data file
Genes (423): ACACA ACLY ACOT9 ACTN1 ACTN4 ACTR1A AEBP2 AHCY AIFM1 AIMP2 ALDOA ALG1 AMFR AMOT ANXA7 APEX1 APP ARCN1 ARFIP2 ARHGAP19 ARHGDIA ASIC1 ATP1A1 ATP5F1A ATP5F1B ATP5F1C ATP5MF ATP5PB ATP5PO ATXN2L ATXN3 BAG2 BAG3 BAG5 BAG6 BCAP31 BCL2L1 BCL7C BECN1 BIRC2 BYSL C1QBP C8orf82 CAD CAMSAP3 CANX CAPN1 CAPN2 CASP1 CASP3 CASP7 CCT2 CCT3 CCT4 CCT5 CCT6A CCT7 CCT8 CDK4 CDKN1A CFL1 CHEK1 CISD2 CKB CLTC CNOT6 COA7 COPA COXFA4 CREB1 CREBBP CSE1L CSNK2B CUL1 CUL4A CYC1 CYFIP1 DARS1 DBT DCTN2 DDB1 DDX39A DDX6 DIABLO DLD DLST DNAJA1 DNAJA2 DNAJA3 DNAJB2 DNAJC7 DND1 DNM1L DNM2 DPM1 DSG1 DSP DYNC1H1 EEF1B2 EEF1D EEF1G EEF2 EFTUD2 EIF3A EIF4G1 ENAH ENO1 EP300 EPRS1 EWSR1 FAF2 FAM184B FANCI FASN FBXO33 FLNA FOXO4 GABARAP GANAB GAPDH GART GCAT GCN1 GET3 GET4 GNPAT GRPEL1 GSK3B GTF2I HACD3 HAGH HAP1 HAX1 HDAC3 HDAC6 HLA-A HNRNPA2B1 HNRNPK HNRNPL HNRNPM HNRNPU HSD17B11 HSD17B12 HSDL2 HSP90AA1 HSP90AB1 HSP90B1 HSPA1A HSPA1B HSPA1L HSPA4 HSPA4L HSPA5 HSPA6 HSPA8 HSPA9 HSPB1 HSPD1 HSPE1 HSPH1 HTT HUWE1 IARS1 IBA57 IDH3B IMPDH2 IPO7 IQGAP1 IRS4 ITCH KARS1 KAT2B KCTD10 KDELR1 KLF4 KPNB1 KRT2 LAMA4 LAMP2 LANCL1 LARS1 LDHB LHX3 LIG3 LPCAT1 LSM12 MAD2L1 MAGED1 MAIP1 MALT1 MAP1LC3A MAP1LC3C MAP3K1 MARCHF5 MARS1 MCMBP MCRIP1 MCU MDC1 MFN2 MGME1 MGRN1 MIF MKNK1 MTHFD2 MYH10 MYH9 NAP1L1 NCKAP1 NCOR1 NDUFA8 NDUFAF2 NEDD8 NFKBIA NGLY1 NME1 NONO NPM1 NUFIP2 OGDH OTUB2 PAICS PARP1 PARVA PC PCBP1 PCMT1 PDIA6 PEDS1-UBE2V1 PFN1 PGAM5 PGK1 PHAF1 PHB1 PHB2 PHGDH PICK1 PJA1 PKM PML PNKP POLDIP3 POLR2A PPIA PRDX1 PRDX2 PRDX3 PRDX4 PRKDC PRKN PRMT1 PRPF40A PRPF8 PRPS1 PSAT1 PSMA1 PSMA4 PSMA5 PSMA6 PSMB1 PSMB2 PSMB4 PSMB5 PSMB6 PSMC1 PSMC2 PSMC3 PSMC4 PSMC5 PSMC6 PSMD1 PSMD11 PSMD12 PSMD13 PSMD14 PSMD2 PSMD3 PSMD4 PSMD6 PSMD7 PSRC1 PTCH1 RAB21 RACK1 RAD23A RAD23B RAN RANBP1 RARS1 RBBP4 RBM25 RDH13 RELA RFFL RHOG RMDN1 RNF126 RPA1 RPA2 RPA3 RPL15 RPL23 RPL38 RPL6 RPLP0 RPN1 RPS12 RPS13 RPS14 RPS15A RPS16 RPS19 RPS2 RPS20 RPS27 RPS3 RPS3A RPS4X RPS6 RPS6KA1 RPS8 RPS9 RPSA RSF1 RTRAF RUVBL1 S100A8 SARS1 SDC2 SDHA SDHB SEC61A1 SEH1L SEMG2 SERPINH1 SF3A3 SF3B1 SF3B2 SF3B3 SF3B6 SFPQ SFXN4 SLC16A1 SLC1A5 SLC25A1 SLC25A10 SLC25A11 SLC25A22 SLC25A3 SLC25A5 SLC25A6 SLC27A4 SLC3A2 SMURF1 SNAP23 SNRNP200 SNRPD2 SNRPD3 SPRTN SQSTM1 SRI SSBP1 SSR4 STIP1 STUB1 SUMO1 SYVN1 TAF4 TCAF1 TCP1 TECR TELO2 TEX11 TFG TIMM23 TIMM50 TK1 TKT TMCO1 TOMM20L TP53 TPI1 TRAF2 TRAF6 TRIM28 TRIM54 TRIM55 TRIM63 TUBA1A TUBA1C TUBA4A TUBB TUBB3 TUBB4A TUBB4B TUBB8 TXN UBA1 UBAC1 UBAC2 UBB UBC UBE2G1 UBE2L3 UBE2N UBE2S UBE2V1 UBE4B UBL4A UBQLN1 UBR2 USP13 USP21 USP7 VARS1 VCP VIM WDR87 XPO1 XRCC5 XRCC6 YTHDF2 YWHAE

Column: Table_9.docx-0-Protein_Name
Caption: Click here for additional data file
Genes (129): ACLY ACOT9 AEBP2 ALG1 AMFR ANXA7 ARFIP2 ARHGDIA ASIC1 BAG3 BCL7C C8orf82 CANX CAPN2 CASP1 CASP3 CDK4 CDKN1A CISD2 CNOT6 COA7 COXFA4 CREB1 CSNK2B DDX39A DNAJB2 DND1 DNM1L DNM2 EWSR1 FAM184B FOXO4 GCAT GSK3B HAP1 HDAC3 HDAC6 HLA-A HSD17B11 HSDL2 HSP90AA1 HSPA1A HSPA4 HSPA8 HSPH1 IBA57 IDH3B KAT2B KCTD10 LPCAT1 MALT1 MARCHF5 MCU MGME1 MGRN1 MKNK1 MTHFD2 NDUFA8 NDUFAF2 NEDD8 NFKBIA OTUB2 PARVA PEDS1 PHAF1 PICK1 PJA1 PML PNKP PRKN PRPS1 PSMC5 PSMD4 PSMD7 RAB21 RDH13 RFFL RHOG RMDN1 RPL6 RPLP0 SDC2 SDHA SDHB SEH1L SERPINH1 SFXN4 SLC16A1 SLC25A1 SLC25A10 SLC25A22 SLC25A3 SLC25A5 SLC25A6 SLC27A4 SLC3A2 SMURF1 SPRTN SQSTM1 SRI STUB1 SUMO1 SYVN1 TECR TELO2 TEX11 TIMM23 TK1 TMCO1 TOMM20L TP53 TRAF6 TRIM54 TRIM55 TRIM63 TUBB UBA1 UBAC2 UBB UBC UBE2G1 UBE2L3 UBE2N UBE2S UBE2V1 USP13 USP21 VCP XRCC6

Column: Table_3.XLSX-Folha1_2-Unnamed_5
Caption: et al., 2010; Supplementary Table S2, and 18 genes from (Bilen and Bonini, 2007; **Supplementary Table S3**)  Click here for additional data file
Genes (165): ACAD8 ACAD9 ACADL ACADM ACADS ACADSB ACADVL ACOX1 ACOX2 ACOX3 ACOXL AMN1 ANKRD45 CPEB1 CPEB2 CPEB3 CPEB4 CRYAA CRYAB DNAJA1 DNAJA2 DNAJA3 DNAJA4 DNAJB1 DNAJB11 DNAJB12 DNAJB13 DNAJB14 DNAJB2 DNAJB4 DNAJB5 DNAJB6 DNAJB7 DNAJB8 DNAJB9 DNAJC10 DNAJC11 DNAJC16 DNAJC18 DNAJC21 DNAJC22 DNAJC24 DNAJC25 DNAJC25-GNG10 DNAJC3 DNAJC30 DNAJC5 DNAJC5B DNAJC5G DNAJC7 FAF1 FAF2 FAU FBXL12 FBXL13 FBXL14 FBXL15 FBXL16 FBXL17 FBXL19 FBXL22 FBXL3 FBXL4 FBXL6 FBXL7 FBXO39 FUBP1 FUBP3 GCDH HSPA12A HSPA12B HSPA13 HSPA14 HSPA1A HSPA1B HSPA1L HSPA2 HSPA4 HSPA4L HSPA5 HSPA6 HSPA8 HSPA9 HSPB1 HSPB2 HSPB3 HSPB6 HSPB7 HSPB8 HSPB9 HSPH1 HYOU1 IGF2BP1 IGF2BP2 IGF2BP3 ISG15 IVD KDM2A KDM2B KDM7A LOC102724652 NEDD8 NEDD8-MDP1 NFAT5 NFATC1 NFATC2 NFATC3 NFATC4 NHLRC1 NHLRC3 NKX2-6 NOVA1 OASL PCBP1 PCBP2 PCBP3 PCBP4 PHF2 PHF8 RAD23A RAD23B RAMP1 RNF152 RNF207 RNF208 RPS27A SIN3A SIN3B SLC9C2 TEX2 TRIM2 TRIM3 TRIM32 TRIM45 TRIM56 TRIM71 UBA52 UBB UBC UBD UBL4A UBL4B UBL7 UBQLN1 UBQLN2 UBQLN3 UBQLN4 UBQLNL UBXN1 UBXN4 UBXN8 USP18 USP24 USP25 USP28 USP34 USP40 USP47 USP48 USP7 USP9X XPO1 XPO5 XPO6 ZFAND4

Column: Table_2.XLSX-Folha1-Unnamed_5
Caption: from Vobfeldt et al., 2012; Supplementary Table S1, 126 from (Zhang et al., 2010; **Supplementary Table S2**)  Click here for additional data file
Genes (669): ACADVL AFF1 AFF2 AFF3 AFF4 ALDOA ALDOB ALDOC ANKRD45 ARF1 ARF3 ARF4 ARF5 ARF6 ARL1 ARL11 ARL14 ARL17B ARL4A ARL4C ARL4D ARL5A ARL5B ARL5C ARL6 ARL9 ASPNAT ATF2 ATF7 ATG7 ATM ATR ATXN2 ATXN2L BAZ1A BAZ1B BAZ2A BAZ2B BBS10 BCDIN3D BIRC6 BOLA2 BOLA2-SMG1P6 BOLA2B BPTF BRD2 BRD3 BRD4 BRD8 BRDT BRIX1 BUB1 BUB1B BUB3 CACTIN CCT2 CCT3 CCT4 CCT5 CCT6A CCT6B CCT7 CDC34 CDC5L CHTOP CNKSR1 CPSF2 CPSF3 CPSF4 CPSF4L CREBBP CRNKL1 CSNK2A1 CSNK2A2 CSNK2A3 CSNK2B CT55 CYTIP DCAF1 DCLRE1A DCLRE1B DCLRE1C DDX39A DDX39B DDX60 DDX60L DHX15 DHX16 DHX29 DHX30 DHX32 DHX33 DHX34 DHX35 DHX36 DHX37 DHX38 DHX40 DHX57 DHX8 DHX9 DLG5 DMTF1 DNA2 DNAJA1 DNAJA2 DNAJA3 DNAJA4 DNAJB1 DNAJB11 DNAJB12 DNAJB13 DNAJB14 DNAJB2 DNAJB4 DNAJB5 DNAJB6 DNAJB7 DNAJB8 DNAJB9 DNAJC10 DNAJC11 DNAJC16 DNAJC18 DNAJC21 DNAJC22 DNAJC24 DNAJC25 DNAJC25-GNG10 DNAJC3 DNAJC5 DNAJC5B DNAJC5G DNAJC7 DQX1 DSTYK E4F1 EIF2A EIF3B EIF3I EOMES EP300 EP400 FFAR2 FLNB FRMPD2 FYRD1 G3BP1 G3BP2 GCC2 GFI1B GOPC GOT1 GOT1L1 GOT2 GPC4 GRID2IP GRIP1 HDAC1 HDAC10 HDAC11 HDAC2 HDAC3 HDAC4 HDAC5 HDAC6 HDAC7 HDAC8 HDAC9 HEATR6 HELZ HELZ2 HFM1 HLA-DRB1 HMGCR HR HSF1 HSF2 HSF4 HSF5 HSFX1 HSFX2 HSFX3 HSFX4 HSFY1 HSFY2 HSP90AA1 HSP90AB1 HSP90B1 HSPA12A HSPA12B HSPA13 HSPA14 HSPA1A HSPA1B HSPA1L HSPA2 HSPA4 HSPA4L HSPA5 HSPA6 HSPA8 HSPA9 HSPD1 HSPH1 HYOU1 IFNG IGHMBP2 IL16 ILKAP ING1 ING2 ING3 ING4 ING5 INPPL1 INTS11 INTS15 INTS2 INTS4 INTS5 INTS7 INTS8 INTS9 IPO4 IPO5 IPO7 IPO8 ISY1 ISY1-RAB43 JAKMIP3 JUN JUNB JUND KAT14 KAT2A KAT2B KIF11 KIF3A KMT2C KMT2D LNX1 LNX2 LOC112694756 LY6G5B MAP2K1 MAP2K2 MAP2K3 MAP2K4 MAP2K5 MAP2K6 MAP2K7 MAP3K2 MAP3K3 MAP3K4 MARVELD3 MAZ MECOM MEPCE MGA MKKS MOCS3 MOV10 MOV10L1 MPDZ MPND MSANTD1 MTOR MTREX MYB MYBL1 MYBL2 MYNN MYSM1 NAA10 NAA11 NAA20 NAA30 NAA50 NAA60 NAE1 NAT8 NCOA5 NEK1 NELFA NELFB NELFCD NELFE NFATC2IP NFKBIA NFYB NHERF1 NHERF2 NHERF4 NKX2-6 NOL11 NRBP1 NRBP2 NUP107 NUP160 NUP58 NUP62 NUP62CL NUP98 PARD3 PARD3B PATJ PBRM1 PDP1 PDP2 PDZD11 PDZD2 PDZD7 PDZK1 PFKL PFKM PFKP PGK1 PGK2 PI4KA PI4KB PIK3C2A PIK3C2B PIK3C2G PIK3C3 PIK3CA PIK3CB PIK3CD PIK3CG PKLR PKM PLEKHA5 PLK1 PLK2 PLK3 PLK4 PLK5 PLRG1 POLE3 PP2D1 PPARGC1A PPM1A PPM1B PPM1D PPM1E PPM1F PPM1G PPM1H PPM1J PPM1K PPM1L PPM1M PPM1N PPP1R9A PPP1R9B PPRC1 PPTC7 PRDM10 PRDM14 PRDM16 PRKDC PRPF19 PSMA1 PSMA2 PSMA3 PSMA4 PSMA5 PSMA6 PSMA7 PSMA8 PSMB1 PSMB10 PSMB11 PSMB2 PSMB3 PSMB5 PSMB6 PSMB7 PSMB8 PSMB9 PSMC1 PSMC2 PSMC3 PSMC4 PSMC5 PSMC6 PSMD2 PSMD3 PSMD4 RAB10 RAB11A RAB11B RAB13 RAB15 RAB19 RAB1A RAB1B RAB25 RAB30 RAB33A RAB33B RAB35 RAB3A RAB3B RAB3C RAB3D RAB43 RAB8A RAB8B RABL2A RABL2B RABL6 RAE1 RANBP1 RANBP2 RANBP6 RBFOX1 RERE RGPD1 RGPD2 RGPD3 RGPD4 RGPD5 RGPD6 RGPD8 RNASEL RPAP3 RRP1 RRP1B SAE1 SBK2 SEC23A SEC23B SEC61A1 SEC61A2 SETX SF3B2 SFN SH3PXD2A SH3PXD2B SIN3A SIN3B SKIC2 SKP1 SLC16A1 SLC25A31 SLC25A4 SLC25A5 SLC25A6 SLC9C2 SLU7 SMARCA2 SMARCA4 SMARCC1 SMARCC2 SMG1 SMG5 SMG6 SMG7 SNAPC4 SP140L SSRP1 STIP1 STK39 STRN STRN3 STRN4 SUGT1 SUMO1 SUMO2 SUMO3 SUMO4 SYNJ2BP SYNJ2BP-COX16 TAB1 TAF3 TAF4 TAF4B TAF9 TAF9B TAMALIN TANGO6 TAOK1 TAOK2 TAOK3 TBR1 TBX1 TBX10 TBX15 TBX18 TBX19 TBX2 TBX20 TBX21 TBX22 TBX3 TBX4 TBX5 TBX6 TBXT TCP1 TDRD9 TEKT1 TEKT2 TEKT3 TEKT4 TEKT5 TFDP1 TFDP2 TFDP3 TOMM22 TOMM34 TRAP1 TRIM23 TRRAP TSG101 TTC12 TTC28 TTC31 TTF1 TTI1 TUBA1A TUBA1B TUBA1C TUBA3C TUBA3D TUBA3E TUBA4A TUBA8 TUBAL3 TUBB TUBB1 TUBB2A TUBB2B TUBB3 TUBB4A TUBB4B TUBB6 TUBB8 TUBB8B TUBD1 TUBE1 TUBG1 TUBG2 UBA1 UBA2 UBA3 UBA5 UBA6 UBA7 UBE2A UBE2B UBE2C UBE2D1 UBE2D2 UBE2D3 UBE2D4 UBE2E1 UBE2E2 UBE2E3 UBE2G1 UBE2G2 UBE2I UBE2J1 UBE2K UBE2L3 UBE2L6 UBE2N UBE2O UBE2R2 UBE2S UBE2T UBE2U UBE2W UBE2Z UEVLD UPF1 UPF2 USH1C VEZF1 VKORC1L1 WDR43 WDR64 WHRN WNK1 WNK3 WNK4 XAB2 YTHDC2 YWHAB YWHAE YWHAG YWHAH YWHAQ YWHAZ ZBTB41 ZBTB48 ZC3H3 ZC3H4 ZC3H6 ZC3H8 ZCCHC17 ZFP2 ZFP92 ZGRF1 ZKSCAN2 ZKSCAN8 ZNF107 ZNF160 ZNF181 ZNF184 ZNF202 ZNF208 ZNF212 ZNF281 ZNF282 ZNF287 ZNF302 ZNF322 ZNF347 ZNF358 ZNF362 ZNF367 ZNF383 ZNF384 ZNF438 ZNF48 ZNF497 ZNF500 ZNF518B ZNF524 ZNF525 ZNF560 ZNF580 ZNF581 ZNF621 ZNF660 ZNF662 ZNF665 ZNF667 ZNF671 ZNF688 ZNF689 ZNF692 ZNF707 ZNF711 ZNF729 ZNF747 ZNF75D ZNF76 ZNF763 ZNF764 ZNF785 ZNF8 ZNF827 ZNF829 ZNF83 ZNF84 ZNF850 ZNF865 ZNF883 ZNF91 ZNF99 ZNFX1 ZSCAN12 ZSCAN22 ZSCAN26 ZSCAN29 ZSCAN32

Column: Table_6.XLSX-162-Unnamed_1
Caption: which the human paralogs code for an ataxin-3 interactor (28% of the total network; **Supplementary Table S6**)  Click here for additional data file
Genes (160): ALDOA ASIC1 ATP1A1 ATP5F1B ATP5PB ATXN2L BAG3 BECN1 CANX CAPN1 CAPN2 CASP1 CASP3 CASP7 CCT2 CCT3 CCT4 CCT5 CCT6A CCT7 CCT8 CFL1 CREBBP CSNK2B CUL1 CUL4A DARS1 DBT DDB1 DDX39A DLST DNAJA1 DNAJA2 DNAJA3 DNAJB2 DNAJC7 DNM1L DNM2 DYNC1H1 EEF1G EIF4G1 EP300 EPRS1 FAF2 GCAT HDAC3 HDAC6 HNRNPA2B1 HNRNPK HNRNPL HSD17B12 HSP90AA1 HSP90AB1 HSP90B1 HSPA1A HSPA1B HSPA1L HSPA4 HSPA4L HSPA5 HSPA6 HSPA8 HSPA9 HSPB1 HSPD1 HSPH1 HTT HUWE1 IPO7 ITCH LAMP2 LARS1 MAIP1 MARS1 MFN2 NEDD8 NFKBIA NME1 NONO NPM1 PARVA PCBP1 PGK1 PKM PML PNKP PRMT1 PRPF40A PRPF8 PSAT1 PSMA1 PSMA4 PSMA5 PSMA6 PSMB1 PSMB2 PSMB5 PSMB6 PSMC1 PSMC2 PSMC3 PSMC4 PSMC5 PSMC6 PSMD1 PSMD13 PSMD14 PSMD3 PSMD4 PSMD7 RAD23A RAD23B RAN RANBP1 RPA1 RPS20 RPS4X SEC61A1 SERPINH1 SF3B2 SF3B6 SFPQ SFXN4 SLC16A1 SLC25A5 SLC25A6 SLC3A2 SMURF1 SNRPD2 SNRPD3 SRI STIP1 SUMO1 TAF4 TCP1 TOMM20L TRAF2 TRAF6 TUBA1A TUBA1C TUBA4A TUBB TUBB3 TUBB4A TUBB4B UBA1 UBB UBC UBE2G1 UBE2L3 UBE2N UBE2S UBL4A UBQLN1 USP21 USP7 VARS1 VIM XPO1 YWHAE
